Source: Rummagene, which extracts columns of genes from supplementary tables. Genes are given as human symbols even where the study used another organism, and not in the table's order.

Genes (35): AGR2 ALOX15 ASNS ATF3 ATP2A1 BRSK2 CCL2 CDK5RAP3 CFTR CREB3L1 CUL7 DDX11 ERLIN1 ERN2 ERP27 EXTL1 FCGR2B IGFBP1 JUN LRRK2 MAGEA3 NRBF2 PDIA2 PDX1 PIK3R2 PLA2G6 RASGRF1 RASGRF2 RNF183 SCAMP5 SRPX STC2 THBS1 THBS4 TRAF2
Column: 12885_2025_13433_MOESM1_ESM.docx-0-Gene

Paper: PMC11756198
